Source: Rummagene, which extracts columns of genes from supplementary tables. Genes are given as human symbols even where the study used another organism, and not in the table's order.

Genes (13): CD28, CD4, KLRB1, ENTPD1, CD19, KLRG1, LAG3, CCR7, CD8A, NCAM1, CD14, CD27, HAVCR2
Column: 41467_2025_60281_MOESM1_ESM.pdf-6-CD45

Genes (6): CCL4, CD40LG, CD4, TNFRSF9, CD8A, IL2
Column: 41467_2025_60281_MOESM1_ESM.pdf-26-Antigen

Genes (14): CD14, ICOS, ENTPD1, IL7R, CD69, CD28, PTPRC, NCAM1, CD4, KLRB1, TIGIT, TNFRSF9, CD8A, ITGAE
Column: 41467_2025_60281_MOESM1_ESM.pdf-31-Antigen

Paper: PMC12119936
